Paper: PMC4828300
Gene lists read by software from the paper's tables and supplementary files (Rummagene). Names were converted to human gene symbols, whatever the organism studied; row order is not kept.

Column: v1.xml-Table_1A-GPCR
Genes (21): DRD1, DRD5, GALR2, GALR3, GPBAR1, GPR161, GPR83, GPR88, HTR6, MCHR1, NMUR1, NPFFR1, NPY2R, NPY5R, P2RY12, PRLHR, PTGER4, QRFPR, SMO, SSTR3, TPRA1
